Paper: PMC4924258
Source: Rummagene, which extracts columns of genes from supplementary tables. Genes are given as human symbols even where the study used another organism, and not in the table's order.

Column: 12977_2016_275_MOESM10_ESM.xlsx-Readouts-Unnamed_2
Genes (6): BIRC3, CASP1, IL18, IL1B, IL6, IRF1

Column: 12977_2016_275_MOESM3_ESM.xlsx-HighPrimaryLowCellLines-Input_ID
Genes (235): A2M, ADAMDEC1, ADGRE5, AIRE, AKAP10, APOBEC3A, APOL2, AQP9, ARG1, ARHGEF3, ATG16L1, B2M, BCL2, BCL2A1, BCL2L14, BCL3, BIRC2, BTG1, BTK, C1QA, C1QB, C1QC, C5AR1, CALM1, CARD16, CASP1, CASP10, CCR2, CCR3, CCR6, CD14, CD163, CD180, CD200, CD209, CD22, CD27, CD300E, CD36, CD37, CD46, CD74, CD86, CDK17, CES1, CFH, CFLAR, CIITA, CISH, CLEC10A, CLEC1B, CLEC4A, CLEC4C, CLEC4D, CLEC4E, CLEC5A, CLEC6A, CLEC7A, CLEC9A, CR1, CSF1R, CSRNP1, CTLA4, CTSB, CTSK, CXCL10, CXCL9, CYBB, CYLD, CYTH1, CYTIP, DDX17, DUSP1, EPS15, EREG, ERN1, ETV7, FAS, FCGR2A, FCN1, FCN2, FFAR2, FOS, GBP2, GZMB, HAVCR2, HCK, HELZ2, HLA-A, HLA-B, HLA-C, HLA-DMA, HLA-DOB, HLA-DPA1, HLA-DPB1, HLA-DQA2, HLA-E, HLA-G, HRH4, HSPA1A, IDO1, IFI44L, IFIH1, IFNA21, IKBKB, IL10RB, IL18RAP, IL1B, IL1RN, IL21, IL23R, IL27, IL33R, IL36R, IL4R, IRAK3, IRF3, IRF4, IRF9, ISG20, ITGAM, ITGAX, ITGB1, ITPR1, JAK1, JAK2, JUNB, KAT2B, KLRG1, LAG3, LGALS2, LGALS3, LILRA2, LILRA4, LILRA5, LILRB1, LTB4R, LY86, MALT1, MAP3K1, MAP3K14, MAP3K3, MAP3K8, MAP4K2, MAPKAPK2, MARCO, MASP2, MAX, MNDA, MS4A4A, MX1, N4BP1, NCF2, NCOA3, NFKB2, NFKBIA, NFKBIZ, NLRC5, NLRP1, NLRP12, NLRP2, NLRP6, NLRP7, NLRP9, NOD1, NOD2, NR3C1, OASL, OTUD5, P2RY14, P2RY6, PDCD1LG2, PIK3R1, PIM1, PLEC, PLXNA4, PNRC1, PPM1K, PPP1R2, RBMS1, RELA, RNASEL, RORA, RPS6KA3, S100A10, S100A12, S100A8, SAT1, SELE, SELL, SH2D1B, SIGIRR, SIGLEC7, SIGLEC9, SLAMF1, SLC11A1, SLC25A28, SLC2A11, SMAD3, SMARCA2, SOCS3, SP110, STAT1, STAT2, STAT6, STEAP4, SUN2, TAB3, TANK, TECPR1, TFEC, TLR1, TLR2, TLR4, TLR8, TLR9, TNFAIP6, TNFRSF9, TNIP1, TP63, TRADD, TRAF1, TREM1, TREM2, TRIM38, TSC22D3, TXK, TYMP, UBE2V1, VENTX, VNN1, VSIG4, WHAMM, ZC3H12A, ZC3HAV1

Column: 12977_2016_275_MOESM3_ESM.xlsx-HighPrimaryLowCellLines-Symbol
Genes (237): A2M, ADAMDEC1, AIRE, AKAP10, APOBEC3A, APOL2, AQP9, ARG1, ARHGEF3, ATG16L1, B2M, BCL2, BCL2A1, BCL2L14, BCL3, BIRC2, BTG1, BTK, C1QA, C1QB, C1QC, C5AR1, CALM1, CARD16, CASP1, CASP10, CASP12, CCL3, CCL4, CCL5, CCR2, CCR3, CCR6, CD14, CD163, CD180, CD200, CD209, CD22, CD27, CD300E, CD36, CD37, CD46, CD74, CD86, CDK17, CES1, CFH, CFLAR, CIITA, CISH, CLEC10A, CLEC1B, CLEC4A, CLEC4C, CLEC4D, CLEC4E, CLEC5A, CLEC6A, CLEC7A, CLEC9A, CR1, CSF1R, CSRNP1, CTLA4, CTSB, CTSK, CXCL10, CXCL9, CYBB, CYLD, CYTH1, CYTIP, DDX17, DUSP1, EPS15, EREG, ERN1, ETV7, FAS, FCGR2A, FCN1, FCN2, FFAR2, FOS, GBP2, GZMB, HAVCR2, HCK, HELZ2, HLA-A, HLA-B, HLA-C, HLA-DMA, HLA-DOB, HLA-DPA1, HLA-DPB1, HLA-DQA2, HLA-E, HLA-G, HRH4, HSPA1A, IDO1, IFI44L, IFIH1, IFNA21, IKBKB, IL10RB, IL18RAP, IL1B, IL1RN, IL21, IL23R, IL27, IL33R, IL36R, IL4R, IRAK3, IRF3, IRF4, IRF9, ISG20, ITGAM, ITGAX, ITGB1, ITPR1, JAK1, JAK2, JUNB, KAT2B, KLRG1, LAG3, LGALS2, LGALS3, LILRA2, LILRA4, LILRA5, LILRB1, LTB4R, LY86, MALT1, MAP3K1, MAP3K14, MAP3K3, MAP3K8, MAP4K2, MAPKAPK2, MARCO, MASP2, MAX, MNDA, MS4A4A, MX1, N4BP1, NCF2, NCOA3, NFKB2, NFKBIA, NFKBIZ, NLRC5, NLRP1, NLRP12, NLRP2, NLRP6, NLRP7, NLRP9, NOD1, NOD2, NR3C1, OASL, OTUD5, P2RY14, P2RY6, PDCD1LG2, PIK3R1, PIM1, PLEC, PLXNA4, PNRC1, PPM1K, PPP1R2, RBMS1, RELA, RNASEL, RORA, RPS6KA3, S100A10, S100A12, S100A8, SAT1, SELL, SH2D1B, SIGIRR, SIGLEC5, SIGLEC7, SIGLEC9, SLAMF1, SLC11A1, SLC25A28, SLC2A11, SMAD3, SMARCA2, SOCS3, SP110, STAT1, STAT2, STAT6, STEAP4, SUN2, TAB3, TANK, TECPR1, TFEC, TLR1, TLR2, TLR4, TLR8, TLR9, TNFAIP6, TNFRSF9, TNIP1, TP63, TRADD, TRAF1, TREM1, TREM2, TRIM38, TSC22D3, TXK, TYMP, UBE2V1, VENTX, VNN1, VSIG4, ZC3H12A, ZC3HAV1

Column: 12977_2016_275_MOESM3_ESM.xlsx-LowPrimaryHighCellLines-Input_ID
Genes (109): AAMP, ACLY, ALYREF, AP3B1, ATP1B3, AZI2, B4GALT5, BIRC5, BUB1, C1QBP, CAMKK2, CAPZA1, CAPZA2, CASP7, CCDC88A, CDK1, CEBPG, CHUK, CRKL, CRY1, CYP27B1, DDX21, DHCR24, DHX9, DNAJA3, DSG1, DUOX2, EIF3A, EIF4E, ELAVL1, ELK1, ERLIN1, FANCC, FZD1, FZD5, GNAI3, GTF2F1, H1-0, HES4, HK2, HMGB3, HMMR, HSP90AA1, HSP90AB1, HSPA14, HSPD1, IFRD2, ILF3, IMPDH2, ITCH, KHSRP, LGMN, LRP4, MARCHF5, MASTL, MAZ, MFN2, MKI67, NET1, NFATC4, NKIRAS2, NLRP11, NRAS, NRN1, ODC1, PCMT1, PGLYRP1, PIAS4, PIK3R4, PLK1, PLSCR1, PMM2, PNPT1, POLR3H, POLR3K, PPARGC1B, PPP3R1, PPP4C, PPP5C, PRMT1, PTPN11, RAB11A, RAD21, RAN, RANBP1, RCOR1, RFC1, RNF41, RTCB, SF3A3, SF3B4, SHMT2, SLBP, SLC16A1, SMARCA4, SQLE, SRPK1, SUMO1, TARS1, TCF7L2, TNFRSF12A, TOMM70, TUFM, TYRO3, UBE2N, UQCRC1, XRCC6, YBX3, YWHAE

Column: 12977_2016_275_MOESM3_ESM.xlsx-LowPrimaryHighCellLines-Symbol
Genes (106): AAMP, ACLY, ALYREF, AP3B1, ATP1B3, AZI2, B4GALT5, BIRC5, BUB1, C1QBP, CAMKK2, CAPZA1, CAPZA2, CASP7, CCDC88A, CEBPG, CHUK, CRKL, CRY1, CYP27B1, DDX21, DHCR24, DHX9, DNAAF10, DNAJA3, DSG1, DUOX2, EIF3A, EIF4E, ELAVL1, ELK1, ERLIN1, FANCC, FZD1, FZD5, GNAI3, GTF2F1, H1-0, HES4, HK2, HMGB3, HMMR, HSP90AA1, HSP90AB1, HSPA14, HSPD1, IFRD2, ILF3, IMPDH2, ITCH, KHSRP, LGMN, LRP4, MARCHF5, MASTL, MAZ, MFN2, MKI67, NET1, NFATC4, NKIRAS2, NLRP11, NRAS, NRN1, ODC1, PCMT1, PGLYRP1, PIAS4, PIK3R4, PLK1, PLSCR1, PMM2, PNPT1, POLR3H, POLR3K, PPARGC1B, PPP4C, PPP5C, PRMT1, PTPN11, RAB11A, RAD21, RAN, RANBP1, RCOR1, RFC1, RNF41, RTCB, SCO2, SF3A3, SF3B4, SHMT2, SLBP, SLC16A1, SMARCA4, SQLE, SUMO1, TARS1, TCF7L2, TNFRSF12A, TOMM70, TUFM, TYRO3, UQCRC1, YBX3, YWHAE

Column: 12977_2016_275_MOESM1_ESM.txt--Ensembl_Gene_ID
Genes (1461): A2M, AAMP, ABCA1, ABCA9, ABCG1, ABLIM3, ABTB2, ACAP1, ACE2, ACHE, ACKR2, ACLY, ACSL1, ADAM10, ADAM11, ADAM9, ADAMDEC1, ADAMTS13, ADAR, ADCY2, ADGRE5, ADIPOQ, ADM, ADRB2, AGER, AHNAK2, AHR, AHSG, AIF1, AIM2, AIMP1, AIRE, AKAP10, AKIRIN2, AKNA, AKR1B1, AKT1, AKT3, ALCAM, ALDH1A1, ALYREF, AMACR, AMPH, ANGPT1, ANGPTL1, ANKFY1, ANKRD22, ANOS1, ANXA1, ANXA2, ANXA2R, ANXA4, AP3B1, APCS, APOA1, APOA4, APOB, APOBEC3A, APOBEC3B, APOBEC3F, APOBEC3G, APOD, APOH, APOL1, APOL2, APOL3, APOL6, APP, AQP3, AQP4, AQP9, ARAF, ARF6, ARG1, ARG2, ARHGAP15, ARHGDIA, ARHGEF1, ARHGEF3, ARID3A, ARIH1, ARRB2, ART1, ASNS, ASS1, ATF1, ATF2, ATF3, ATF4, ATG12, ATG16L1, ATG5, ATG9A, ATP10D, ATP1B3, ATP6V0B, AVP, AXL, AZI2, B2M, B4GALT5, BAG1, BAK1, BATF2, BCAR1, BCL10, BCL2, BCL2A1, BCL2L1, BCL2L14, BCL3, BDKRB2, BECN1, BHMT, BID, BIRC2, BIRC3, BIRC5, BLVRA, BLZF1, BMAL1, BMX, BPIFA1, BPIFB3, BRD2, BST2, BTG1, BTK, BTN3A1, BTN3A2, BTN3A3, BUB1, C1QA, C1QB, C1QBP, C1QC, C1QTNF3, C1R, C1RL, C1S, C2, C3, C3AR1, C4A, C4B, C4BPA, C4BPB, C4orf33, C5, C5AR1, C5AR2, C6, C7, C8A, C8B, C8G, C9, CACTIN, CADM1, CALCA, CALCOCO2, CALM1, CAMK2A, CAMK2B, CAMK2D, CAMK2G, CAMKK2, CAMLG, CAMP, CAPN2, CAPZA1, CAPZA2, CARD16, CARD18, CARD6, CARD9, CASP1, CASP10, CASP4, CASP6, CASP7, CASP8, CAV1, CBFB, CBL, CCDC88A, CCDC92, CCK, CCL1, CCL17, CCL19, CCL2, CCL8, CCN1, CCN2, CCNA1, CCND3, CCNT1, CCR1, CCR2, CCR3, CCR4, CCR6, CCR7, CD14, CD163, CD180, CD1D, CD200, CD209, CD22, CD226, CD27, CD274, CD300A, CD300E, CD300LF, CD36, CD37, CD38, CD4, CD44, CD46, CD47, CD53, CD55, CD58, CD5L, CD63, CD69, CD74, CD80, CD86, CD8A, CD9, CDC37, CDH5, CDK1, CDK17, CDK18, CDK6, CDK9, CDKN1A, CDKN2A, CEACAM1, CEBPB, CEBPD, CEBPE, CEBPG, CES1, CFB, CFD, CFH, CFHR5, CFI, CFLAR, CFP, CFTR, CGAS, CHGA, CHID1, CHMP5, CHUK, CIITA, CISH, CITED1, CKB, CLCN6, CLDN5, CLEC10A, CLEC1B, CLEC2A, CLEC2B, CLEC4A, CLEC4C, CLEC4D, CLEC4E, CLEC4M, CLEC5A, CLEC6A, CLEC7A, CLEC9A, CLIC1, CLTC, CLU, CMTR1, CNOT4, CNP, CNPY3, COL16A1, COLEC12, COMMD3, COPB2, COPS5, COPS8, CORO1A, CORO2A, COXFA4L3, CPT1A, CR1, CR2, CRCP, CREB1, CREB3L3, CREBBP, CRIPTO, CRISP3, CRKL, CRP, CRTAM, CRY1, CRYM, CSF1, CSF1R, CSF2RB, CSK, CSNK1D, CSRNP1, CSRP3, CTCF, CTCFL, CTLA4, CTNNAL1, CTNNB1, CTSB, CTSD, CTSG, CTSH, CTSK, CTSL, CTSS, CX3CL1, CXCL10, CXCL11, CXCL16, CXCL2, CXCL8, CXCL9, CXCR3, CXCR4, CYBA, CYBB, CYC1, CYLD, CYP1B1, CYP27B1, CYTH1, CYTIP, DAB2IP, DCD, DCN, DDIT3, DDIT4, DDOST, DDX1, DDX17, DDX21, DDX3X, DDX41, DDX60, DEFA1, DEFA1B, DEFA3, DEFA4, DEFA5, DEFA6, DEFB1, DEFB103A, DEFB103B, DEFB118, DEFB127, DEFB4A, DEPP1, DHCR24, DHX36, DHX58, DHX9, DICER1, DLK1, DMBT1, DNAJA3, DNAJB2, DOK3, DRAP1, DSG1, DTX3L, DUOX1, DUOX2, DUSP1, DUSP10, DUSP16, DUSP3, DUSP4, DUSP5, DUSP6, DUSP7, DYNC2I2, DYNLT1, E2F1, ECSIT, EDIL3, EDN1, EFNB2, EGFR, EGR1, EGR2, EHD4, EHHADH, EHMT2, EIF2AK2, EIF2S2, EIF3A, EIF3E, EIF3L, EIF4E, ELANE, ELAVL1, ELF1, ELK1, ELK4, ELMOD2, ELOB, ELOC, ELP2, ENO1, ENPP1, EP300, EPAS1, EPOR, EPRS1, EPS15, EPS8, EPSTI1, ERAP1, ERBIN, EREG, ERLIN1, ERN1, ETS1, ETS2, ETV6, ETV7, EWSR1, EXT1, F11, F12, F2R, F2RL1, F2RL2, F2RL3, FABP7, FADD, FAM241A, FANCC, FAS, FBXO6, FBXW5, FCER1G, FCGR1A, FCGR2A, FCN1, FCN2, FCN3, FFAR2, FGF2, FGF7, FGG, FGR, FKBP5, FLI1, FLT1, FNDC3B, FNDC4, FOS, FOXA2, FOXO3, FREM1, FST, FSTL1, FUBP1, FUT2, FUT4, FXR1, FZD1, FZD5, G6PC1, GAB1, GADD45A, GAK, GALNT2, GAS6, GATA4, GATA6, GBP1, GBP2, GBP3, GBP4, GBP5, GCA, GCH1, GEM, GIMAP5, GJA1, GJA4, GK, GLI1, GLIPR2, GLRX, GMPR, GNAI2, GNAI3, GNB1, GNB2, GOPC, GP2, GPAT3, GPATCH11, GPR33, GPSM1, GPX1, GPX2, GRK5, GRN, GSK3B, GSTP1, GSTZ1, GTF2F1, GTPBP1, GTPBP2, GYS2, GZMB, GZMM, H1-0, H2AC6, HAMP, HAO1, HAVCR2, HBE1, HCK, HDAC1, HDAC2, HEG1, HELZ2, HERC5, HERC6, HES4, HESX1, HIF1A, HK2, HLA-A, HLA-B, HLA-C, HLA-DMA, HLA-DOA, HLA-DOB, HLA-DPA1, HLA-DPB1, HLA-DQA1, HLA-DQA2, HLA-DRB1, HLA-DRB5, HLA-E, HLA-G, HMGA2, HMGB1, HMGB2, HMGB3, HMGN2, HMMR, HMOX1, HOXA9, HP, HPSE, HPX, HRAS, HRG, HRH4, HSD17B10, HSF1, HSH2D, HSP90AA1, HSP90AB1, HSP90B1, HSPA14, HSPA1A, HSPBP1, HSPD1, ICAM1, ID1, ID3, IDH2, IDO1, IER3, IFI16, IFI27, IFI30, IFI35, IFI44, IFI44L, IFI6, IFIH1, IFIT1, IFIT2, IFIT3, IFIT5, IFITM1, IFITM2, IFITM3, IFNA1, IFNA10, IFNA14, IFNA16, IFNA17, IFNA2, IFNA21, IFNA4, IFNA5, IFNA6, IFNA7, IFNA8, IFNAR1, IFNAR2, IFNB1, IFNG, IFNGR1, IFNGR2, IFNK, IFNL1, IFNL2, IFNLR1, IFRD2, IGF1, IGF1R, IGFBP2, IKBKB, IL10, IL10RB, IL12A, IL12B, IL12RB1, IL13, IL13RA1, IL15, IL15RA, IL17A, IL17C, IL17F, IL17RB, IL17RE, IL18, IL18R1, IL18RAP, IL19, IL1B, IL1R1, IL1RAP, IL1RAPL1, IL1RAPL2, IL1RN, IL21, IL22, IL23A, IL23R, IL25, IL27, IL2RB, IL2RG, IL31, IL33, IL33R, IL34, IL36R, IL4, IL4R, IL6, IL6ST, IL9, ILF3, IMPA2, IMPDH2, ING4, INHBA, INPP5D, INS, IP6K1, IP6K2, IQGAP1, IRAK1, IRAK1BP1, IRAK2, IRAK3, IRAK4, IRF1, IRF2, IRF2BP1, IRF3, IRF4, IRF5, IRF6, IRF7, IRF8, IRF9, IRGM, ISG15, ISG20, ITCH, ITGA2, ITGA3, ITGAM, ITGAX, ITGB1, ITGB2, ITPR1, ITPR3, JADE2, JAK1, JAK2, JAK3, JAM3, JUN, JUNB, KAT2B, KCNJ8, KDELR1, KHSRP, KIR3DL2, KITLG, KLK1, KLRF2, KLRG1, KLRK1, KPNA1, KRT1, KYNU, LAG3, LAIR1, LAMP3, LAP3, LAT, LBP, LCN2, LEPR, LGALS1, LGALS2, LGALS3, LGALS3BP, LGALS4, LGALS8, LGALS9, LGMN, LIG3, LILRA2, LILRA4, LILRA5, LILRB1, LIPA, LMAN1, LMO2, LPCAT2, LRG1, LRP4, LRRFIP1, LRRFIP2, LRRK2, LST1, LTB4R, LTBP2, LTBR, LY6E, LY86, LY9, LY96, LYN, LYST, MAB21L2, MAFB, MAFF, MALT1, MAP2K1, MAP2K2, MAP2K3, MAP2K4, MAP2K6, MAP2K7, MAP3K1, MAP3K12, MAP3K14, MAP3K3, MAP3K4, MAP3K5, MAP3K7, MAP3K8, MAP4K2, MAPK1, MAPK10, MAPK11, MAPK14, MAPK3, MAPK7, MAPK8, MAPK9, MAPKAPK2, MAPKAPK3, MARCHF5, MARCO, MASP1, MASP2, MASTL, MAVS, MAX, MAZ, MBL2, MCL1, MCOLN2, MCUB, MED1, MEF2A, MEF2C, MEFV, MERTK, MFN1, MFN2, MIF, MKI67, MKNK1, MKX, MLST8, MMP7, MMP9, MN1, MNDA, MOV10, MPO, MRGPRX2, MS4A4A, MS4A8, MSR1, MST1R, MT1B, MT1F, MT1G, MT1H, MT1M, MT1X, MT2A, MTA1, MTHFD2L, MTOR, MUC1, MVB12B, MX1, MX2, MYD88, MYO1F, MYOF, MYOM2, MYT1, N4BP1, NAIP, NAMPT, NAPA, NCAM1, NCF1, NCF2, NCKAP1L, NCOA3, NCR1, NCR3, NDC80, NECTIN2, NET1, NEU1, NFAT5, NFATC2, NFATC3, NFATC4, NFE2, NFE2L2, NFIL3, NFKB1, NFKB2, NFKBIA, NFKBIB, NFKBIE, NFKBIZ, NGF, NKIRAS1, NKIRAS2, NLRC3, NLRC4, NLRC5, NLRP1, NLRP10, NLRP11, NLRP12, NLRP13, NLRP14, NLRP2, NLRP3, NLRP4, NLRP5, NLRP6, NLRP7, NLRP8, NLRP9, NLRX1, NMI, NOD1, NOD2, NOS2, NOTCH1, NOX1, NOX4, NOXA1, NPAS2, NPR3, NR1H2, NR1H3, NR1H4, NR3C1, NR4A3, NRAS, NRIP1, NRN1, NT5C3A, NTN1, NUB1, NUMBL, NUP153, NUP214, NUP50, NXN, OAS1, OAS2, OAS3, OASL, ODC1, OGFR, OLFM4, OPTN, OTUB1, OTUB2, OTUD5, P2RX7, P2RY14, P2RY2, P2RY6, PABPC4, PACSIN1, PADI2, PANX1, PARP12, PARP9, PCBP1, PCBP2, PCK2, PCMT1, PCP4, PDCD1, PDCD1LG2, PDGFA, PDGFRL, PDK1, PDPN, PDXK, PEDS1-UBE2V1, PELI1, PELI2, PELI3, PFKFB3, PGLYRP1, PGLYRP2, PGLYRP3, PGLYRP4, PHF11, PHLDA1, PI4K2B, PIAS1, PIAS2, PIAS4, PIK3AP1, PIK3C3, PIK3CA, PIK3CB, PIK3CD, PIK3CG, PIK3R1, PIK3R4, PIM1, PIM3, PIN1, PITPNM1, PKLR, PKN1, PKN2, PLA2G4A, PLA2G5, PLAAT4, PLAUR, PLCG2, PLEC, PLEKHA4, PLG, PLIN2, PLK1, PLOD2, PLSCR1, PLTP, PLXNA4, PMAIP1, PML, PMM2, PMPCB, PNPT1, PNRC1, POLR3A, POLR3B, POLR3C, POLR3D, POLR3E, POLR3F, POLR3G, POLR3H, POLR3K, POMT1, PON1, PON2, PPARG, PPARGC1A, PPARGC1B, PPIA, PPIC, PPM1K, PPP1CA, PPP1R2, PPP3CA, PPP3R1, PPP4C, PPP5C, PRAME, PRKCA, PRKCD, PRKCE, PRKCSH, PRKD1, PRKD2, PRKN, PRMT1, PROCR, PROS1, PRSS3, PSEN1, PSG1, PSMA2, PSMA7, PSMB10, PSMB8, PSMB9, PSMD8, PSME1, PSTPIP1, PTAFR, PTCH1, PTGES, PTGES2, PTGS1, PTGS2, PTK2, PTK2B, PTMA, PTPN1, PTPN11, PTPN2, PTPN22, PTPN6, PTPRC, PTX3, PURA, PUS1, PVR, PXK, PYCARD, PYDC1, RAB11A, RAB27A, RAB8A, RAC1, RAC2, RAD21, RAG1, RAN, RANBP1, RANBP9, RARRES2, RASGEF1B, RASSF4, RB1, RBCK1, RBM25, RBMS1, RCAN1, RCOR1, RECQL, REL, RELA, RELB, REST, RETNLB, RETREG1, RFC1, RFTN1, RGMB, RGS1, RGS2, RHBDF2, RHOC, RICTOR, RIGI, RIPK1, RIPK2, RIPK3, RNASE4, RNASE7, RNASEL, RNF114, RNF125, RNF135, RNF19B, RNF213, RNF24, RNF31, RNF41, RNF5, RO60, RORA, RPL19, RPL22, RPS19, RPS27, RPS27A, RPS6KA1, RPS6KA2, RPS6KA3, RPS6KA4, RPS6KA5, RSAD2, RTCB, RTP4, RUBCN, RUNX3, RUSC1, RXRA, S100A10, S100A12, S100A14, S100A7, S100A8, S100A9, S100B, SAA1, SAA2, SAMD4A, SAMHD1, SARM1, SAT1, SCAF11, SCAMP5, SCARB1, SCARB2, SCARF1, SDC2, SDC4, SDCBP, SEC61A1, SECTM1, SELE, SELL, SEM1, SEMA3A, SENP2, SERPINB9, SERPINE1, SERPING1, SF3A1, SF3A3, SF3B4, SFPQ, SFTPA1, SFTPA2, SFTPC, SFTPD, SH2D1A, SH2D1B, SHARPIN, SHFL, SHMT2, SIAH1, SIAH2, SIGIRR, SIGLEC1, SIGLEC10, SIGLEC11, SIGLEC15, SIGLEC6, SIGLEC7, SIGLEC8, SIGLEC9, SIKE1, SIRPA, SIRT1, SIVA1, SLAMF1, SLAMF6, SLAMF7, SLAMF8, SLAMF9, SLBP, SLC11A1, SLC15A3, SLC15A4, SLC16A1, SLC1A1, SLC20A1, SLC25A28, SLC25A30, SLC2A11, SLC30A8, SLC7A5, SLFN12, SLFN5, SMAD3, SMAD4, SMAD6, SMAD7, SMARCA2, SMARCA4, SMARCE1, SNAP23, SNCA, SNN, SNX27, SOAT2, SOCS1, SOCS2, SOCS3, SOCS5, SOCS6, SP100, SP110, SPATS2L, SPHK1, SPI1, SPINK5, SPON2, SPP1, SPSB1, SPTLC2, SQLE, SQSTM1, SRC, SREBF1, SREBF2, SRPK1, SRPK2, SSBP1, SSBP3, SSR1, ST3GAL4, STAG2, STAP1, STAP2, STAR, STARD5, STAT1, STAT2, STAT3, STAT4, STAT5A, STAT5B, STAT6, STEAP4, STIM1, STING1, STUB1, SUGT1, SUMO1, SUN2, SYK, SYP, TAB1, TAB2, TAB3, TAGAP, TANK, TAP1, TAP2, TARS1, TAX1BP1, TBK1, TBKBP1, TBX3, TCF4, TCF7L2, TDRD7, TEAD4, TECPR1, TENT5A, TENT5C, TFEC, TFPI, TGFB1, THBD, THBS1, THRB, TICAM1, TICAM2, TIMP1, TIPE2, TIRAP, TKFC, TLE5, TLK2, TLR1, TLR10, TLR2, TLR3, TLR4, TLR5, TLR6, TLR7, TLR8, TLR9, TMED7, TMEM140, TMEM255A, TMEM268, TMEM51, TMSB4X, TNF, TNFAIP3, TNFAIP6, TNFRSF10A, TNFRSF12A, TNFRSF13B, TNFRSF18, TNFRSF1A, TNFRSF1B, TNFRSF9, TNFSF10, TNFSF11, TNFSF13B, TNFSF9, TNIP1, TNIP2, TNIP3, TOLLIP, TOMM70, TP53, TP63, TPM1, TPSB2, TPST1, TRADD, TRAF1, TRAF2, TRAF3, TRAF5, TRAF6, TRAFD1, TRAIP, TRAPPC10, TRAT1, TREM1, TREM2, TREML1, TREML2, TREX1, TRIB2, TRIB3, TRIM14, TRIM21, TRIM22, TRIM23, TRIM25, TRIM26, TRIM32, TRIM34, TRIM38, TRIM5, TRIM56, TRIM6-TRIM34, TRPM2, TRPV2, TSC1, TSC22D3, TSPO, TUBB, TUBB4B, TUFM, TXK, TXN, TYK2, TYMP, TYRO3, UBA52, UBA7, UBB, UBC, UBD, UBE2D3, UBE2D4, UBE2L6, UBE2N, UBE2V1, UBQLN1, UCP2, ULK4, UNC13D, UNC5CL, UNC93B1, UPP2, UQCRC1, USP18, USP4, USP7, VAMP5, VASP, VAT1, VCAM1, VDR, VEGFA, VEGFC, VENTX, VLDLR, VMP1, VNN1, VSIG4, WARS1, WAS, WDR62, WHAMM, WNT3A, WNT5A, XAF1, XBP1, XDH, XIAP, XRCC6, YBX3, YJEFN3, YWHAE, YY1, ZBP1, ZBTB21, ZC3H12A, ZC3HAV1, ZFPM1, ZFPM2, ZMYND11, ZNF107, ZNF385B

Column: 12977_2016_275_MOESM1_ESM.txt--Associated_Gene_Name
Genes (1470): A2M, AAMP, ABCA1, ABCA9, ABCG1, ABLIM3, ABTB2, ACAP1, ACE2, ACHE, ACLY, ACSL1, ADAM10, ADAM11, ADAM9, ADAMDEC1, ADAMTS13, ADAR, ADCY2, ADIPOQ, ADM, ADRB2, AGER, AHNAK2, AHR, AHSG, AIF1, AIM2, AIMP1, AIRE, AKAP10, AKIRIN2, AKNA, AKR1B1, AKT1, AKT3, ALCAM, ALDH1A1, ALYREF, AMACR, AMPH, ANGPT1, ANGPTL1, ANKFY1, ANKRD22, ANOS1, ANXA1, ANXA2, ANXA2R, ANXA4, AP3B1, APCS, APOA1, APOA4, APOB, APOBEC3A, APOBEC3B, APOBEC3F, APOBEC3G, APOD, APOH, APOL1, APOL2, APOL3, APOL6, APP, AQP3, AQP4, AQP9, ARAF, ARF6, ARG1, ARG2, ARHGAP15, ARHGDIA, ARHGEF1, ARHGEF3, ARID3A, ARIH1, ARRB2, ART1, ASNS, ASS1, ATF1, ATF2, ATF3, ATF4, ATG12, ATG16L1, ATG5, ATG9A, ATP10D, ATP1B3, ATP6V0B, AVP, AXL, AZI2, B2M, B4GALT5, BAG1, BAK1, BATF2, BCAR1, BCL10, BCL2, BCL2A1, BCL2L1, BCL2L14, BCL3, BDKRB2, BECN1, BHMT, BID, BIRC2, BIRC3, BIRC5, BLVRA, BLZF1, BMAL1, BMX, BPIFA1, BPIFB3, BRD2, BST2, BTG1, BTK, BTN3A1, BTN3A2, BTN3A3, BUB1, C1QA, C1QB, C1QBP, C1QC, C1QTNF3, C1R, C1RL, C1S, C2, C3, C3AR1, C4A, C4B, C4BPA, C4BPB, C4orf33, C5, C5AR1, C5AR2, C6, C7, C8A, C8B, C8G, C9, CACTIN, CADM1, CALCA, CALCOCO2, CALM1, CAMK2A, CAMK2B, CAMK2D, CAMK2G, CAMKK2, CAMLG, CAMP, CAPN2, CAPZA1, CAPZA2, CARD16, CARD18, CARD6, CARD9, CASP1, CASP10, CASP12, CASP4, CASP6, CASP7, CASP8, CAV1, CBFB, CBL, CCDC88A, CCDC92, CCK, CCL1, CCL17, CCL19, CCL2, CCL3, CCL4, CCL5, CCL8, CCN1, CCN2, CCNA1, CCND3, CCNT1, CCR1, CCR2, CCR3, CCR4, CCR6, CCR7, CD14, CD163, CD180, CD1D, CD200, CD209, CD22, CD226, CD27, CD274, CD300A, CD300E, CD300LF, CD36, CD37, CD38, CD4, CD44, CD46, CD47, CD53, CD55, CD58, CD5L, CD63, CD69, CD74, CD80, CD86, CD8A, CD9, CDC37, CDH5, CDK1, CDK17, CDK18, CDK6, CDK9, CDKN1A, CDKN2A, CEACAM1, CEBPB, CEBPD, CEBPE, CEBPG, CES1, CFB, CFD, CFH, CFHR5, CFI, CFLAR, CFP, CFTR, CGAS, CHGA, CHID1, CHMP5, CHUK, CIITA, CISH, CITED1, CKB, CLCN6, CLDN5, CLEC10A, CLEC1B, CLEC2A, CLEC2B, CLEC4A, CLEC4C, CLEC4D, CLEC4E, CLEC4M, CLEC5A, CLEC6A, CLEC7A, CLEC9A, CLIC1, CLTC, CLU, CMTR1, CNOT4, CNP, CNPY3, COL16A1, COLEC12, COMMD3, COPB2, COPS5, COPS8, CORO1A, CORO2A, COXFA4L3, CPT1A, CR1, CR2, CRCP, CREB1, CREB3L3, CREBBP, CRIPTO, CRISP3, CRKL, CRP, CRTAM, CRY1, CRYM, CSF1, CSF1R, CSF2RB, CSK, CSNK1D, CSRNP1, CSRP3, CTCF, CTCFL, CTLA4, CTNNAL1, CTNNB1, CTSB, CTSD, CTSG, CTSH, CTSK, CTSL, CTSS, CX3CL1, CXCL10, CXCL11, CXCL16, CXCL2, CXCL8, CXCL9, CXCR3, CXCR4, CYBA, CYBB, CYC1, CYLD, CYP1B1, CYP27B1, CYTH1, CYTIP, DAB2IP, DCD, DCN, DDIT3, DDIT4, DDOST, DDX1, DDX17, DDX21, DDX3X, DDX41, DDX60, DEFA1, DEFA1B, DEFA3, DEFA4, DEFA5, DEFA6, DEFB1, DEFB103A, DEFB103B, DEFB118, DEFB127, DEFB4A, DEPP1, DHCR24, DHX36, DHX58, DHX9, DICER1, DLK1, DMBT1, DNAJA3, DNAJB2, DOK3, DRAP1, DSG1, DTX3L, DUOX1, DUOX2, DUSP1, DUSP10, DUSP16, DUSP3, DUSP4, DUSP5, DUSP6, DUSP7, DYNC2I2, DYNLT1, E2F1, ECSIT, EDIL3, EDN1, EFNB2, EGFR, EGR1, EGR2, EHD4, EHHADH, EHMT2, EIF2AK2, EIF2S2, EIF3A, EIF3E, EIF3L, EIF4E, ELANE, ELAVL1, ELF1, ELK1, ELK4, ELMOD2, ELOB, ELOC, ELP2, ENO1, ENPP1, EP300, EPAS1, EPOR, EPRS1, EPS15, EPS8, EPSTI1, ERAP1, ERBIN, EREG, ERLIN1, ERN1, ETS1, ETS2, ETV6, ETV7, EWSR1, EXT1, F11, F12, F2R, F2RL1, F2RL2, F2RL3, FABP7, FADD, FAM241A, FANCC, FAS, FBXO6, FBXW5, FCER1G, FCGR1A, FCGR2A, FCN1, FCN2, FCN3, FFAR2, FGF2, FGF7, FGG, FGR, FKBP5, FLI1, FLT1, FNDC3B, FNDC4, FOS, FOXA2, FOXO3, FREM1, FST, FSTL1, FUBP1, FUT2, FUT4, FXR1, FZD1, FZD5, G6PC1, GAB1, GADD45A, GAK, GALNT2, GAS6, GATA4, GATA6, GBP1, GBP2, GBP3, GBP4, GBP5, GCA, GCH1, GEM, GIMAP5, GJA1, GJA4, GK, GLI1, GLIPR2, GLRX, GMPR, GNAI2, GNAI3, GNB1, GNB2, GOPC, GP2, GPATCH11, GPR33, GPSM1, GPX1, GPX2, GRK5, GRN, GSK3B, GSTP1, GSTZ1, GTF2F1, GTPBP1, GTPBP2, GYS2, GZMB, GZMM, H1-0, H2AC6, HAMP, HAO1, HAVCR2, HBE1, HCK, HDAC1, HDAC2, HEG1, HELZ2, HERC5, HERC6, HES4, HESX1, HIF1A, HK2, HLA-A, HLA-B, HLA-C, HLA-DMA, HLA-DOA, HLA-DOB, HLA-DPA1, HLA-DPB1, HLA-DQA1, HLA-DQA2, HLA-DRB1, HLA-DRB5, HLA-E, HLA-G, HMGA2, HMGB1, HMGB2, HMGB3, HMGN2, HMMR, HMOX1, HOXA9, HP, HPSE, HPX, HRAS, HRG, HRH4, HSD17B10, HSF1, HSH2D, HSP90AA1, HSP90AB1, HSP90B1, HSPA14, HSPA1A, HSPBP1, HSPD1, ICAM1, ID1, ID3, IDH2, IDO1, IER3, IFI16, IFI27, IFI30, IFI35, IFI44, IFI44L, IFI6, IFIH1, IFIT1, IFIT2, IFIT3, IFIT5, IFITM1, IFITM2, IFITM3, IFNA1, IFNA10, IFNA14, IFNA16, IFNA17, IFNA2, IFNA21, IFNA4, IFNA5, IFNA6, IFNA7, IFNA8, IFNAR1, IFNAR2, IFNB1, IFNG, IFNGR1, IFNGR2, IFNK, IFNL1, IFNL2, IFNLR1, IFRD2, IGF1, IGF1R, IGFBP2, IKBKB, IKBKE, IKBKG, IL10, IL10RB, IL12A, IL12B, IL12RB1, IL13, IL13RA1, IL15, IL15RA, IL17A, IL17C, IL17F, IL17RB, IL17RE, IL18, IL18R1, IL18RAP, IL19, IL1B, IL1R1, IL1RAP, IL1RAPL1, IL1RAPL2, IL1RN, IL21, IL22, IL23A, IL23R, IL25, IL27, IL2RB, IL2RG, IL31, IL33, IL33R, IL34, IL36R, IL4, IL4R, IL6, IL6ST, IL9, ILF3, IMPA2, IMPDH2, ING4, INHBA, INPP5D, INS, IP6K1, IP6K2, IQGAP1, IRAK1, IRAK1BP1, IRAK2, IRAK3, IRAK4, IRF1, IRF2, IRF2BP1, IRF3, IRF4, IRF5, IRF6, IRF7, IRF8, IRF9, IRGM, ISG15, ISG20, ITCH, ITGA2, ITGA3, ITGAM, ITGAX, ITGB1, ITGB2, ITPR1, ITPR3, JADE2, JAK1, JAK2, JAK3, JAM3, JUN, JUNB, KAT2B, KCNJ8, KDELR1, KHSRP, KIR3DL2, KITLG, KLK1, KLRF2, KLRG1, KLRK1, KPNA1, KRT1, KYNU, LAG3, LAIR1, LAMP3, LAP3, LAT, LBP, LCN2, LEPR, LGALS1, LGALS2, LGALS3, LGALS3BP, LGALS4, LGALS8, LGALS9, LGMN, LIG3, LILRA2, LILRA4, LILRA5, LILRB1, LIPA, LMAN1, LMO2, LPCAT2, LRG1, LRP4, LRRFIP1, LRRFIP2, LRRK2, LST1, LTB4R, LTBP2, LTBR, LY6E, LY86, LY9, LY96, LYN, LYST, MAB21L2, MAFB, MAFF, MALT1, MAP2K1, MAP2K2, MAP2K3, MAP2K4, MAP2K6, MAP2K7, MAP3K1, MAP3K12, MAP3K14, MAP3K3, MAP3K4, MAP3K5, MAP3K7, MAP3K8, MAP4K2, MAPK1, MAPK10, MAPK11, MAPK14, MAPK3, MAPK7, MAPK8, MAPK9, MAPKAPK2, MAPKAPK3, MARCHF5, MARCKS, MARCO, MASP1, MASP2, MASTL, MAVS, MAX, MAZ, MBL2, MCL1, MCOLN2, MCUB, MED1, MEF2A, MEF2C, MEFV, MERTK, MFN1, MFN2, MIF, MKI67, MKNK1, MKX, MLST8, MMP7, MMP9, MN1, MNDA, MOV10, MPO, MRGPRX2, MS4A4A, MS4A8, MSR1, MST1R, MT1B, MT1F, MT1G, MT1H, MT1M, MT1X, MT2A, MTA1, MTHFD2L, MTOR, MUC1, MVB12B, MX1, MX2, MYD88, MYO1F, MYOF, MYOM2, MYT1, N4BP1, NAIP, NAMPT, NAPA, NCAM1, NCF1, NCF2, NCKAP1L, NCOA3, NCR1, NCR3, NDC80, NECTIN2, NET1, NEU1, NFAT5, NFATC2, NFATC3, NFATC4, NFE2, NFE2L2, NFIL3, NFKB1, NFKB2, NFKBIA, NFKBIB, NFKBIE, NFKBIZ, NGF, NKIRAS1, NKIRAS2, NLRC3, NLRC4, NLRC5, NLRP1, NLRP10, NLRP11, NLRP12, NLRP13, NLRP14, NLRP2, NLRP3, NLRP4, NLRP5, NLRP6, NLRP7, NLRP8, NLRP9, NLRX1, NMI, NOD1, NOD2, NOS2, NOTCH1, NOX1, NOX4, NOXA1, NPAS2, NPR3, NR1H2, NR1H3, NR1H4, NR3C1, NR4A3, NRAS, NRIP1, NRN1, NT5C3A, NTN1, NUB1, NUMBL, NUP153, NUP214, NUP50, NXN, OAS1, OAS2, OAS3, OASL, ODC1, OGFR, OLFM4, OPTN, ORAI1, OTUB1, OTUB2, OTUD5, OTUD7B, P2RX7, P2RY14, P2RY2, P2RY6, PABPC4, PACSIN1, PADI2, PANX1, PARP12, PARP9, PCBP1, PCBP2, PCK2, PCMT1, PCP4, PDCD1, PDCD1LG2, PDGFA, PDGFRL, PDK1, PDPN, PDXK, PEDS1-UBE2V1, PELI1, PELI2, PELI3, PFKFB3, PGLYRP1, PGLYRP2, PGLYRP3, PGLYRP4, PHF11, PHLDA1, PI4K2B, PIAS1, PIAS2, PIAS4, PIK3AP1, PIK3C3, PIK3CA, PIK3CB, PIK3CD, PIK3CG, PIK3R1, PIK3R4, PIM1, PIM3, PIN1, PITPNM1, PKLR, PKN1, PKN2, PLA2G4A, PLA2G5, PLAAT4, PLAUR, PLCG2, PLEC, PLEKHA4, PLG, PLIN2, PLK1, PLOD2, PLSCR1, PLTP, PLXNA4, PMAIP1, PML, PMM2, PMPCB, PNPT1, PNRC1, POLR3A, POLR3B, POLR3C, POLR3D, POLR3E, POLR3F, POLR3G, POLR3H, POLR3K, POMT1, PON1, PON2, PPARG, PPARGC1A, PPARGC1B, PPIA, PPIC, PPM1K, PPP1CA, PPP1R2, PPP3CA, PPP3R1, PPP4C, PPP5C, PRAME, PRKCA, PRKCD, PRKCE, PRKCSH, PRKD1, PRKD2, PRKN, PRMT1, PROCR, PROS1, PRSS3, PSEN1, PSG1, PSMA2, PSMA7, PSMB10, PSMB8, PSMB9, PSMD8, PSME1, PSTPIP1, PTAFR, PTCH1, PTGES, PTGES2, PTGS1, PTGS2, PTK2, PTK2B, PTMA, PTPN1, PTPN11, PTPN2, PTPN22, PTPN6, PTPRC, PTX3, PURA, PUS1, PVR, PXK, PYCARD, PYDC1, RAB11A, RAB27A, RAB8A, RAC1, RAC2, RAD21, RAG1, RAN, RANBP1, RANBP9, RARRES2, RASGEF1B, RASSF4, RB1, RBCK1, RBM25, RBMS1, RCAN1, RCOR1, RECQL, REL, RELA, RELB, REST, RETNLB, RETREG1, RFC1, RFTN1, RGMB, RGS1, RGS2, RHBDF2, RHOC, RICTOR, RIGI, RIPK1, RIPK2, RIPK3, RNASE4, RNASE7, RNASEL, RNF114, RNF125, RNF135, RNF19B, RNF213, RNF24, RNF31, RNF41, RNF5, RO60, RORA, RPL19, RPL22, RPS19, RPS27, RPS27A, RPS6KA1, RPS6KA2, RPS6KA3, RPS6KA4, RPS6KA5, RSAD2, RTCB, RTP4, RUBCN, RUNX3, RUSC1, RXRA, S100A10, S100A12, S100A14, S100A7, S100A8, S100A9, S100B, SAA1, SAA2, SAMD4A, SAMHD1, SARM1, SAT1, SCAF11, SCAMP5, SCARB1, SCARB2, SCARF1, SCO2, SDC2, SDC4, SDCBP, SEC61A1, SECTM1, SELE, SELL, SEMA3A, SENP2, SERPINB9, SERPINE1, SERPING1, SF3A1, SF3A3, SF3B4, SFPQ, SFTPA1, SFTPA2, SFTPC, SFTPD, SH2D1A, SH2D1B, SHARPIN, SHFL, SHMT2, SIAH1, SIAH2, SIGIRR, SIGLEC1, SIGLEC10, SIGLEC11, SIGLEC15, SIGLEC5, SIGLEC6, SIGLEC7, SIGLEC8, SIGLEC9, SIKE1, SIRPA, SIRT1, SIVA1, SLAMF1, SLAMF6, SLAMF7, SLAMF8, SLAMF9, SLBP, SLC11A1, SLC15A3, SLC15A4, SLC16A1, SLC1A1, SLC20A1, SLC25A28, SLC25A30, SLC2A11, SLC30A8, SLC7A5, SLFN12, SLFN5, SMAD3, SMAD4, SMAD6, SMAD7, SMARCA2, SMARCA4, SMARCE1, SNAP23, SNCA, SNN, SNX27, SOAT2, SOCS1, SOCS2, SOCS3, SOCS5, SOCS6, SP100, SP110, SPATS2L, SPHK1, SPI1, SPINK5, SPON2, SPP1, SPSB1, SPTLC2, SQLE, SQSTM1, SRC, SREBF1, SREBF2, SRPK1, SRPK2, SRXN1, SSBP1, SSBP3, SSR1, ST3GAL4, STAG2, STAP1, STAP2, STAR, STARD5, STAT1, STAT2, STAT3, STAT4, STAT5A, STAT5B, STAT6, STEAP4, STIM1, STING1, STUB1, SUGT1, SUMO1, SUN2, SYK, SYP, TAB1, TAB2, TAB3, TAGAP, TANK, TAP1, TAP2, TARS1, TAX1BP1, TBK1, TBKBP1, TBX3, TCF4, TCF7L2, TDRD7, TEAD4, TECPR1, TENT5A, TENT5C, TFEC, TFPI, TGFB1, THBD, THBS1, THRB, TICAM1, TICAM2, TIMP1, TIPE2, TIRAP, TKFC, TLE5, TLK2, TLR1, TLR10, TLR2, TLR3, TLR4, TLR5, TLR6, TLR7, TLR8, TLR9, TMED7, TMEM140, TMEM255A, TMEM268, TMEM51, TMSB4X, TNF, TNFAIP3, TNFAIP6, TNFRSF10A, TNFRSF12A, TNFRSF13B, TNFRSF18, TNFRSF1A, TNFRSF1B, TNFRSF9, TNFSF10, TNFSF11, TNFSF13B, TNFSF9, TNIP1, TNIP2, TNIP3, TOLLIP, TOMM70, TP53, TP63, TPM1, TPSB2, TPST1, TRADD, TRAF1, TRAF2, TRAF3, TRAF5, TRAF6, TRAFD1, TRAIP, TRAPPC10, TRAT1, TREM1, TREM2, TREML1, TREML2, TREX1, TRIB2, TRIB3, TRIM14, TRIM21, TRIM22, TRIM23, TRIM25, TRIM26, TRIM32, TRIM34, TRIM38, TRIM5, TRIM56, TRIM6-TRIM34, TRPM2, TRPV2, TSC1, TSC22D3, TSPO, TUBB, TUBB4B, TUFM, TXK, TXN, TXNIP, TYK2, TYMP, TYRO3, UBA52, UBA7, UBB, UBC, UBD, UBE2D3, UBE2D4, UBE2L6, UBE2N, UBE2V1, UBQLN1, UCP2, ULK4, UNC13D, UNC5CL, UNC93B1, UPP2, UQCRC1, USP18, USP4, USP7, VAMP5, VASP, VAT1, VCAM1, VDR, VEGFA, VEGFC, VENTX, VLDLR, VMP1, VNN1, VSIG4, WARS1, WAS, WDR62, WHAMM, WNT3A, WNT5A, XAF1, XBP1, XDH, XIAP, XRCC6, YBX3, YJEFN3, YWHAE, YY1, ZBP1, ZBTB21, ZC3H12A, ZC3HAV1, ZFPM1, ZFPM2, ZMYND11, ZNF107, ZNF385B
